Paper: PMC7485319
Gene lists read by software from the paper's tables and supplementary files (Rummagene). Names were converted to human gene symbols, whatever the organism studied; row order is not kept.

Column: fonc-10-01265.nxml--Gene
Caption: Technologies, Foster City, CA, USA. The primers used in this study are listed in **Table 1**  The Primers of RT-qPCRSIRT6Beclin1Bnip3Vsp34ATG7ATG4BActinPKMLDHAHK2Glut1Eno1PGK1GAPDHNRROS
Genes (9): HK2, SIRT6, LDHA, ATG4B, NRROS, ATG7, PKM, PGK1, GAPDH
